Paper: PMC12334445
Gene lists read by software from the paper's tables and supplementary files (Rummagene). Names were converted to human gene symbols, whatever the organism studied; row order is not kept.

Column: 277_2025_6458_MOESM5_ESM.pdf-7-NA
Genes (87): ABCB7, ADCY9, AIG1, ANGPT1, APOOL, ARID2, BABAM2, BAG6, BRD1, BYSL, CCDC6, CCNG2, CD55, CPVL, CTDSPL2, DENND4C, DENR, DLD, DNAJB9, EIF5, ERO1A, FBXO28, FLNB, GBGT1, GGA2, GLUL, GMEB1, GNAS, GOSR1, HAUS1, KIAA0930, KLF11, LBR, LGALS8, LILRB1, LSM14A, MAPK8, MARCHF5, MAT2A, MED17, METAP2, MS4A7, MTF2, NR4A2, NREP, OSBP, PAIP2, PHIP, PIAS2, PPP2R1B, PRKAA1, PRPF3, PTGDS, PTP4A2, RAB11FIP1, RAB8B, RASGEF1B, RFC5, RNF24, RPS21, SAAL1, SERPINB8, SLC25A13, SLC7A11, SMARCD1, SMC4, SMURF1, SRSF10, SSBP2, STAG2, STAM, TASL, TBP, TCEAL4, TERF2, TFG, TNFRSF1A, TNRC6A, TTC32, UBE2D2, USP47, VPS33B, WAC, XK, ZBTB8A, ZNF395, ZNF627

Column: 277_2025_6458_MOESM5_ESM.pdf-8-NDUFV2
Genes (85): ACTR1A, ADA, AOAH, AP1S2, APPBP2, ARHGAP25, CBLL1, CD47, CD55, CDC42EP3, CLIC4, CPXM1, CRKL, CTSW, DHX40, DNAJA1, DNAJB14, FAR1, GNAS, GORASP2, HARS2, HCCS, HNRNPM, HSPA4, IPO5, KCNK17, LILRB3, LRRFIP1, MAPK14, MAU2, MCOLN2, MEAF6, MED1, METAP1, MLF2, MSH6, NDRG1, NFE2L2, NONO, NR2C2, PATL1, PPP1R12A, PRKAB2, PSMA1, PTPRA, RAB2B, RBM5, RFC3, RFX7, RHBDD2, RIN3, RO60, S100A10, SAP30, SCOC, SEC14L1, SEPTIN7, SESTD1, SLC25A33, SLC39A8, SNX4, SPIDR, SRBD1, SRP72, ST6GALNAC4, TACC3, TANK, TARS1, TBC1D15, TCF4, TDRD7, TMEM161B, TNPO1, TRIM24, TRRAP, UNC119B, USP24, VPS51, WHR1, XK, XRN2, YIPF5, YTHDF2, YWHAQ, ZNF93

Column: 277_2025_6458_MOESM5_ESM.pdf-9-IPO9
Genes (85): ABHD10, ABHD12, AKR1C2, ATG2B, BBX, C5orf22, CD53, CD70, CHTOP, CLNS1A, COX11, CPT1A, CREG1, CSNK1D, CTNNA1, CWC15, DDX23, DNAJC1, DRG1, EMC6, ENY2, EPB41L2, EXOC8, EXOSC10, FAH, FGL2, GGA2, GNAQ, HECTD4, HINT1, HSPA13, KDM5B, KLF3, KLHDC10, LAMTOR3, LANCL2, MAPKAPK5, MCM5, METTL17, MORC3, MPHOSPH10, MSLN, NAPB, NCSTN, NDE1, NDUFA9, NFATC2, NSD2, PAIP1, PAQR6, PARVB, PATL1, PEX2, PHF6, PICALM, PIGC, PKN2, POLE4, PPP6C, PRP4K, PSMG2, PWP1, RBCK1, SDHA, SETD1B, SLC40A1, SMIM14, SNRPB, SPIN4, SPPL3, SREK1, TGFBRAP1, THBS4, TIAL1, TIFA, UBE2E1, UBXN4, VCP, VTA1, WDFY1, XK, ZC3H15, ZC3H7A, ZEB1, ZNF586

Column: 277_2025_6458_MOESM5_ESM.pdf-10-FGFR1OP2
Genes (5): ADRB1, DNM2, LGALS3, TLK2, ZNF24

Column: 277_2025_6458_MOESM5_ESM.pdf-12-SH2B3
Genes (34): ARPC1A, C6orf136, CALHM6, CDC123, CLASP1, CLU, CNST, DR1, FAM13A, GTPBP8, HOXB9, IGFBP7, IGFLR1, ITM2B, LPIN1, LRP12, MCM5, MRPL13, MT1E, NMD3, PNPLA8, RIN3, RIT1, RRP36, SEC22C, SGK1, SLC20A1, STAB1, TGFBRAP1, TGM5, TPGS2, TXNL1, VPS39, ZNF92

Column: 277_2025_6458_MOESM5_ESM.pdf-13-HLA-DRB5
Genes (56): ALOX5, ANGPT1, APOBEC3A_B, BAG2, BIVM, C5AR1, CD14, CLEC4D, CLEC4E, CRISP3, CRISPLD2, CXCL16, CXCR1, CYP4F3, DST, F5, FCN1, FPR1, FPR2, GLT1D1, GOLGA8B, GPR174, HLA-DRB1, HP, HPGDS, IGF2R, IGSF10, IL18RAP, IL1R2, ITM2A, LILRA3, LSP1, MAFB, MEGF9, MGAM, MME, MMP9, P2RY13, PADI2, PLBD1, PRG2, QPCT, RGS2, RHOBTB3, S100A12, SAGE1, SIRPB1, SLC11A1, SLC6A19, SLC7A7, SPRY1, TEX30, TGFBI, TMCC3, TSPAN7, VNN2

Column: 277_2025_6458_MOESM5_ESM.pdf-14-LILRB2
Genes (98): ACSM3, ADGRE3, AGAP6, APP, AQP9, ARAP3, AREG, ARHGAP24, ARSG, ART4, BIRC3, CAMK1, CCRL2, CDA, CEACAM1, CEACAM4, CLDN12, CSGALNACT1, CXCR4, CYP1B1, EFHC1, ENTPD1, EREG, FCER1G, FCGR2A, FCGR3A, GATA2, GGT5, GGTA1, GLRX, GNG2, GOLGA8B, GPR65, H2BC18, H3C12, HBEGF, IFI30, IFIT3, IL10RA, IQSEC1, IRS2, ITGAM, JAZF1, JDP2, KCTD12, LILRA2, LILRA5, LRP1, LRRC25, LRRC4, LRRN1, MARCHF1, MEFV, MMP2, MMP8, NFAM1, NLRP1, NLRP12, NRG4, OLR1, OR4B1, OTULINL, PADI4, PBX1, PDZK1IP1, PGLYRP1, PROM1, RBM38, RCN1, RHOBTB1, RNASE6, RPL39L, SERPINA1, SGK1, SGSH, SIGLEC12, SIGLEC5, SIRPD, SLC15A3, SLC37A3, SLC7A5, SPAG6, STXBP4, SYNE1, TARP, THBS1, TMEM176A, TNFRSF10C, TNFSF8, TOB1, TP53I11, TRPS1, TUBA4A, UGGT2, WT1, ZFP36L1, ZNF627, ZNF675

Column: 277_2025_6458_MOESM5_ESM.pdf-15-F13A1
Genes (98): ACSL6, ALOX5AP, ALS2, ANPEP, ARL4C, ATXN1, BCL2L1, BCL6, BMAL2, BPGM, C21orf91, C5AR2, CASP3, CASP6, CCR1, CCR2, CD163, CD93, CEBPD, CEP70, CKAP4, CLEC7A, CR1, CT45A5, CXCL1, CYSLTR2, ECE1, ENPP2, EPGN, FCAR, FCGRT, FGFR1, FGR, FXYD6, GABBR1, GASK1B, H1-1, H2BC12, H2BC5, HOXA9, IGSF6, KCNMB1, KDM5B, KREMEN1, KRT23, LAPTM4B, LONRF1, LRP10, LTF, LXN, MAP7, MNDA, MTERF2, NAV1, NEDD4L, NEDD9, NKX2-3, NLRC4, PAK1, PDGFD, PDK4, PHOSPHO1, PRG3, PRSS57, RAB31, RBM43, RBM47, RPL11, RPSA, RXRA, S100A16, S100A9, SEMA4A, SERPINB2, SHISAL2A, SIGLEC10, SIGLEC9, SLC37A2, SLC44A2, SLC45A3, SLCO4C1, SMYD3, SULF2, TCEAL6, THEMIS2, TLR4, TMEM67, TPST1, VSIG4, YES1, ZBTB5, ZNF175, ZNF223, ZNF304, ZNF345, ZNF385A, ZNF555, ZNF93

Column: 277_2025_6458_MOESM5_ESM.pdf-16-IFT88
Genes (101): ABCA13, ACADSB, ACOT13, AGAP1, AGTRAP, ALDH6A1, ANKRD36B, ANXA2, APOL1, ARG1, ASAP1, BASP1, C1orf162, CCNA1, CD300C, CD300E, CD80, CD96, CDC42EP3, CERCAM, CFAP36, CFD, COTL1, CPNE8, CTSH, CYP2B6, DOC2B, E2F2, ENC1, ERV3-1, ETFRF1, FAM13A, GBP5, GCA, GOLIM4, GPRIN3, GRN, GTSF1, HEMK2, HK3, HSH2D, ID2, IFT74, IFTAP, IRF4, IVNS1ABP, KCNJ15, KCNQ1, KCNQ5, KCTD1, KIF1B, LAMB2, LILRA1, LILRB4, LPAR4, LRRCC1, LTBP1, LYRM1, MACROH2A2, MAP2K1, MMP25, MSMO1, NCF2, NKG7, OR51B5, PAG1, PEX13, PHF6, PILRA, PLA2G4A, PLAUR, PMP22, POGLUT2, POLR1F, RAB23, RPS15A, RUBCNL, S1PR3, SIPA1L2, SLC12A9, SLCO5A1, SMARCAD1, SPTLC3, STEAP4, TARBP1, TFDP2, TMCC2, TSLIG3A, TUBA1B, UNC13B, VANGL1, VCAN, VDR, WDR19, WDR35, WIPI1, ZNF146, ZNF184, ZNF267, ZNF566, ZNF57

Column: 277_2025_6458_MOESM5_ESM.pdf-17-PXN
Genes (99): ACP3, ADA2, ADGRG5, AKR1C2, ALPL, ANKH, ANKRD27, ANXA3, ATAD1, BAHCC1, BEST1, C10orf88, CD177, CD1C, CD1D, CD69, CHI3L1, CHRDL1, CIDEB, CLEC4C, CNST, COL24A1, CYBB, DAPK2, DCAF12, DNAJC10, EPX, FAN1, FGD2, FLNB, FN1, GATM, GJB6, GNPDA1, GORAB, GTPBP10, HINT1, HOMER2, IFT80, IPCEF1, KIT, KPNA5, LDLRAD3, LIMS1, LMO4, LYRM4, MAP3K3, METTL14, MORN2, MTARC1, MTRF1L, NADK2, NMI, NPR3, NRM, NUAK2, ODF2L, PFKFB2, PNPT1, PPM1L, PRKCA, PSTPIP1, PTPRM, PUS7, PXN, RANBP10, RNASE1, RPS6KA2, RUNX3, S100A10, SAMD9L, SCIMP, SECTM1, SH2D1A, SLC14A1, SLC16A6, SLC31A2, SLC8A1, SNRPN, SPARC, SPATA6, STS, TCTN1, TEC, THOC1, TMEM220, TRIP6, TRMT11, TTC27, ULK2, UTP25, VLDLR, WDR75, WDR89, ZNF185, ZNF266, ZNF33A, ZNF558, ZNF570

Column: 277_2025_6458_MOESM5_ESM.pdf-18-DMTN
Genes (100): ABI3, ABRACL, ADAM19, ADAT2, ADGRD1, ALKBH8, ANXA5, APOL4, ARRB2, ATP2C1, ATRX, BMPR1A, C20orf96, CCDC112, CDC37L1, CDK6, CDRT4, CMBL, CMSS1, CRIP3, CSPP1, CXCR2, DCUN1D3, DDAH2, DDX60, DGAT2, DYNC1I2, EIF3E, ERAP2, FOSL2, GBP3, GCNT2, GPBAR1, GPNMB, GRK5, H2AC17, H2BC14, H2BC21, HIVEP1, HPR, HPSE, KCTD3, LARP1B, LILRB1, LIN7A, LPIN1, LY96, MACC1, MNS1, MRPL1, MSR1, MYCN, MYEF2, NCEH1, NME7, NR4A1, NR4A3, NRGN, PACRGL, PECR, PFKFB4, PLPPR2, PNPLA1, POFUT3, PPM1M, RAPH1, RHOU, RPS6KC1, SCCPDH, SELENOP, SHTN1, SLC2A3, SLC40A1, SLC41A1, SLC47A1, SMIM14, SMOX, SNTB2, SORL1, STAR, STON2, STRBP, STX11, TASP1, TFPI, TGDS, TMEM121B, TNFRSF14, TRIM10, TRPV1, ZNF135, ZNF140, ZNF253, ZNF254, ZNF480, ZNF532, ZNF569, ZNF83, ZNHIT6, ZSCAN9

Column: 277_2025_6458_MOESM5_ESM.pdf-19-THBD
Genes (102): AASDH, ACOT4, ADIPOR1, ATL1, BEND4, BRI3, BST1, CCDC169, CD244, CDC16, CDH1, CLEC4A, CLEC5A, CLU, CPEB4, CREB5, DNAL1, FAH, FAM151B, GCC2, GLIPR2, GMPR, GOLGA6L1, HILPDA, HSD17B13, IFT38, KANSL1L, KIAA0513, KLF4, LANCL3, LRBA, LRIF1, LY9, LYST, MAL, MBNL3, MEIS1, MFSD2A, MGST1, MOB3A, MPIG6B, MPZL1, MSANTD4, MTX2, NADK, NFIX, NIPA1, NOL8, NPR3, NPTN, NUP107, OR2J3, OR2W3, OR6B1, OR6N2, PER1, PHF14, PIBF1, PIP4P2, PLXNC1, PRKACB, PROKR2, PTK2, QPRT, RCN3, RHBDD2, RIBC2, RIMKLB, RNF125, RUVBL1, S100A8, SELENBP1, SEPSECS, SERPINB8, SIGLEC7, SPP1, SRGAP1, ST14, SUCNR1, TCEAL9, TCF7L2, TESPA1, THAP6, TIA1, TMEM176B, TOP2B, TSTD1, URI1, USP45, USP54, WBP2, WDR12, ZFAND1, ZNF22, ZNF280C, ZNF461, ZNF468, ZNF597, ZNF680, ZNF701, ZNF84, ZZZ3

Column: 277_2025_6458_MOESM5_ESM.pdf-20-TREM1
Genes (99): ADCY9, AKR1C1, ALAS2, ALDH2, ALDH3A2, ANKMY2, ANKRD22, AOX1, APOBR, ARHGEF11, ARPIN, CBY1, CCIN, CD300LB, CEP290, CES4A, CFAP263, CFP, COX20, CSF1R, CSGALNACT2, DENND5B, E2F5, EGR1, EMC2, FYB1, GALNT5, GNA15, GPA33, GSTA2, GSTM5, GTF3C3, H3C4, HEG1, HLA-DQA1, HTATSF1, ICA1L, IFIT1, IFNA17, IRF8, ISYNA1, ITGB2, LCN2, LGALS3, LGALS3BP, LMLN, LRRK1, MICAL2, MTMR3, MYO1F, NAGA, NDUFS4, OR4L1, ORC5, PALS1, PAPSS2, PCSK5, PGM2L1, PI3, PLSCR4, PPA2, PPARD, PTBP2, PTP4A3, PUM3, RBAK, RNF144B, RNF152, RNF217, RPF2, SHISA7, SIRPB2, SMIM8, STN1, STPG4, TCEAL4, TENT5C, TEX9, TGIF2, TLR1, TLR3, TOGARAM1, TOMM70, TPMT, TRIP11, TSPAN14, UBE2O, UGCG, UNC119, USP44, UTP6, YAE1, ZBTB35, ZNF17, ZNF329, ZNF43, ZNF567, ZNF678, ZNF729

Column: 277_2025_6458_MOESM5_ESM.pdf-21-KCNK5
Genes (97): ABCC4, ANKRD28, ARHGAP26, BDH2, CCT2, CD1E, CDKL5, CLEC6A, CLIC2, CLIP2, CSF3R, CYP7B1, DDHD2, DDX50, DHCR24, DPYSL2, DYNC2LI1, EMID1, EPB42, FBP1, FGD6, FNDC3A, FPGS, FSD1L, GSR, GUCY1A1, HEATR1, HEPACAM2, IMMP1L, IQGAP1, ITPRIP, KAT2B, KCTD6, KIFAP3, KRABD4, LARS1, LMTK2, LRP12, MAN1C1, MCCC2, MFAP4, MIB1, MICAL2, MLLT11, MYB, MYO1B, NDUFB3, NID1, NOC3L, NR2C1, NRXN3, NUCB2, NUDCD1, OGFRL1, OGG1, OR4D1, OR51V1, OR52I2, PCDHB2, PHOSPHO2-KLHL23, PREX1, PRKCQ, PRMT2IP, PSAP, RAB11FIP1, RAP1GAP, RCBTB2, RGL1, RPP40, RRN3, SACK1A, SAV1, SCD, SH3BP5, SLA2, SLC35F6, SLC4A1, SPIB, ST3GAL4, STAT4, TAS2R39, TAS2R50, TBC1D19, TCN1, TCTN2, TMEM14A, TMEM182, TPM3, UCHL5, VPS37A, YPEL3, ZC3HAV1L, ZNF121, ZNF195, ZNF431, ZNF792, ZSCAN12

Column: 277_2025_6458_MOESM5_ESM.pdf-22-CEP57
Genes (58): ABRAXAS1, ALDOC, BBS9, CALN1, CARHSP1, CEP43, CIBAR1, CMKLR1, CREBBP, CRYZ, CSH1, CYTL1, DCBLD1, DENND1B, FBN2, GDF11, HMGN5, HOXA2, IGF1R, IL5RA, IQCJ, ITPR2, ITSN1, LZTFL1, MAP2K3, MRPL50, MSH2, MSRB3, NAMPT, NUBPL, OARD1, OR5M10, ORM1, PUS7L, RASGRP3, SCRN1, SERINC2, SH3TC2, SIK1, STAT1, SULT1C4, TAF1D, TAS2R10, THNSL2, TLR8, TMEM109, TRDN, TRUB2, WDR3, WRN, XRRA1, ZBTB41, ZBTB7B, ZNF222, ZNF277, ZNF33B, ZNF550, ZNF804A

Column: 277_2025_6458_MOESM5_ESM.pdf-23-WT1
Genes (27): AIF1L, ATP1B1, CASP6, CD96, CDKN1C, CPA3, CYTL1, GASK1B, GATA2, GNA15, IL1RN, ITM2A, ITPR2, KDM5B, KRT18, MLC1, MLLT11, MMP2, MS4A6A, NTNG2, RTN4R, SLC25A29, SMIM24, SPIN4, SPNS2, TASP1, XK

Column: 277_2025_6458_MOESM5_ESM.pdf-29-TGFBR1
Genes (5): CLIP2, NCF2, SMAD3, VPS37A, ZNF804A

Column: 277_2025_6458_MOESM5_ESM.pdf-33-NA_1
Genes (75): ADAP1, ALCAM, AMMECR1, APLP2, APMAP, ARHGAP25, ARHGAP30, ARHGAP45, ATOSA, BIVM, BNIP3, C12orf75, CD14, CUX1, CYRIA, DAPP1, DGAT2, DNAJB9, EFHC1, FAM43A, FGFR1, GOLGA4, HELLS, HLA-DPA1, HLA-DRA, IL1B, ING5, IRX5, ITGAL, KAT6B, KRR1, LILRA1, LILRB2, LUZP1, MESD, MPHOSPH8, MS4A4A, MTARC2, NAB2, NADK, NBDY, NDFIP2, NKTR, OGT, P2RX5, PCNX4, POGZ, PRKCQ, RAB15, RCAN1, REV3L, RNF175, S100A4, SCPEP1, SLC35H1, SLX4IP, SSBP2, TBC1D1, TGFBRAP1, TM7SF3, TMX4, TPP2, TPSAB1, TSPAN33, TUBD1, TXK, USP11, USP30, USP31, VANGL1, XK, ZBTB10, ZKSCAN1, ZNF273, ZNF91

Column: 277_2025_6458_MOESM5_ESM.pdf-38-NA_1
Genes (85): ACER3, AFF2, AGPAT3, AKT1S1, ASGR2, ASMTL, ASNS, ATAD2, ATP6V0D1, BCL11A, BCL6, BIRC5, BLOC1S1, CCL23, CCNA1, CCR5, CDC42SE2, CNOT2, COCH, COL23A1, CPEB2, CPM, CTSC, CYTH4, DAPP1, DCUN1D4, EPAS1, F3, FAN1, FGFR1OP2, FLNA, FRAT2, FSCN1, FXR1, FYB1, GORASP2, IL13RA1, IP6K2, IRX3, LAPTM5, LIG3, MACF1, MARCHF6, METTL3, MPO, MYC, NOB1, OAS2, OAZ1, PLPPR2, PPFIBP2, PREX1, PSMB10, PTK2, RAI1, RASA2, REV3L, RNF130, RSBN1L, SAT1, SERPINB8, SFPQ, SH2B3, SLC11A1, SLC28A3, SLC30A1, SLC35A3, SLC35D1, SLC9A9, SMURF2, SPATA7, SRSF1, TBC1D10C, TLR4, TPSAB1, TRIM13, TUT7, UTP25, WDR91, XK, YIPF5, ZFAND5, ZKSCAN7, ZMYND8, ZNF398

Column: 277_2025_6458_MOESM5_ESM.pdf-43-NA_1
Genes (80): ACBD6, AHDC1, ALDH18A1, AMPD3, ANAPC5, ARFGAP3, ARHGAP4, ATP6V0E2, BBIP1, BTRC, C9orf72, CALU, CERK, CHD2, CHD9, COLGALT1, CPXM1, CSF3R, CYB5D1, DHCR7, DNMT3A, DTD2, ELF4, EZR, F5, FAM107B, FANCA, FOSL2, FOXJ3, FRMD4B, FUT8, GDF11, GKAP1, GSDMB, GUCY1B1, HEXIM1, IGF1R, JMY, LAMP2, LYRM7, MACF1, MED13L, MFSD2A, MICU1, MSL3, NAP1L1, NCK2, NOD1, PALLD, PDZD8, PLXND1, POLA2, PRELID1, PRTN3, PSAP, PTGER4, RAB5C, RALBP1, RPGR, RREB1, SLC24A1, SLC25A36, SNX14, SOX4, SPINT1, SRI, STAP1, STARD4, STK38, TBC1D2B, TEX2, TFPT, TMC6, TNFSF10, TRIB1, TRNT1, TTC28, UGP2, XK, ZNF385A
